Source: Rummagene, which extracts columns of genes from supplementary tables. Genes are given as human symbols even where the study used another organism, and not in the table's order.

Genes (49): CTSZ, MPDU1, AKAP1, HACD2, PDIA3, EXT2, ATP2B1, PTTG1IP, HSPA5, CTSA, ST3GAL1, PODXL, SCAP, POR, LRPAP1, SDC4, SLC5A6, SPTLC1, FKBP9, HEXA, CLU, PDIA6, SERPINH1, LPCAT3, CALU, DSG2, DHCR24, UGCG, BMP1, CTSV, SLC16A3, FADS3, FADS2, STOM, TMED9, APP, HLA-G, ATP2A2, ACP2, PPT2, OSMR, EGFR, IL27RA, ATP6AP2, SC5D, SLC39A7, CLN5, LBR, DEGS1
Column: 1742-4690-2-20.nxml--Gene_Symbol
Caption: from the third filter (Figure 4), we observed a similar transcription profile throughout the G**1**  SOM and K-means Analysis of Tat-upregulated genes at the G1/S phase.aSCAPFADS3SPTLC1UGCGMPDU1EXT2BMP1DEGSSC5DLACP2DHCR24PPT2FADS2HEXASIAT4ASDC4HLA-GHLA-C, BCLN5C3FSTOMDSG2PORPODXLIL27RAOSMRLRPAP1LBREGFRCLUHSPA5CTSZCTSL2APPSERPINH1GRP58AKAP1HSGP25L2GTXNDC7CALUPPGBPTTG1IPFKBP9SLC16A3ATP2A2ATP2B1ATP6AP2SLC5A6PTPLBKIAA0102NICALINSLC39A7NOMO1, 2, 3

Paper: PMC1087880
